Source: Rummagene, which extracts columns of genes from supplementary tables. Genes are given as human symbols even where the study used another organism, and not in the table's order.

Genes (6): BAG6 C6orf47 CLIC1 GPANK1 MSH5 PRB3
Column: 41598_2025_Article_26026.nxml-Table_4-SDSA-train

Paper: PMC12658132
